Paper: PMC7364717 (part 1 of 3)
Source: Rummagene, which extracts columns of genes from supplementary tables. Genes are given as human symbols even where the study used another organism, and not in the table's order.

Column: ao0c01865_si_002.xlsx-Table_S1-Unnamed_1
Caption: ao0c01865_si_002.xlsx
Genes (174): ABCC2, ABCC4, ABCC5, ACO1, ACTR3, AGFG1, AGPAT5, AKAP12, AKR1B10, AKR1C1, AKR1C4, ARB2A, ASAP1, ASAP2, ASF1A, BBOX1, BHLHE40, BNIP3, CABYR, CCDC97, CD44, CD59, CDKN2B, CEP20, CERK, CLN8, CTSC, CXCL8, CYREN, DCPH1, DCUN1D4, DDR2, DIPK1A, DNAJB4, DNAJC25, DUSP5, EGR1, EIF1, EIF1AX, EIF3F, EIF4B, ENAH, EPDR1, EXOSC8, F2RL2, FABP5, FAM168B, FAM216A, FBXO22, FBXO30, FECH, FEZ2, FNBP1, FOS, FOSB, FOXQ1, FST, G6PD, GBE1, GCLC, GCLM, GCNT2, GDF15, GLS, GNA13, GPAT3, GPX2, GSR, GXYLT1, H4C3, HIKESHI, HMOX1, HSPA4, HSPE1, IL32, INTS13, IRAK1, IRS2, KIAA0586, KRT10, KYNU, L3HYPDH, LDHB, LGSN, LRP11, LRP8, LRRC58, LRRC8B, LTB, MAPKAP1, MEGF9, METAP1, MGAT5, MGST1, MLLT11, MTURN, MYC, MYOF, NANP, NCF2, NDUFAF4, NMB, NOP14, NQO1, NT5DC2, ODC1, PAK1IP1, PANX2, PCDHB16, PHLDA1, PIAS2, PKP4, PLD6, PPA2, PRMT3, PRR5, PTGR1, PTPN11, R3HDM1, RAB10, RAB3IL1, RASD1, RBM24, RIT1, RNF113A, RNF14, RPL13A, RPL21, RPL26, RPS19BP1, RRAGD, RRAS2, RRS1, SEH1L, SELENOW, SENP6, SHOC2, SLC35E2B, SLC38A6, SLC39A10, SLC4A7, SLC7A1, SP4, SPP1, SQSTM1, SRRD, SRXN1, SYBU, TANC1, TBC1D14, TDG, TIMM21, TMEM209, TMEM45A, TNFRSF10D, TNPO1, TOP2B, TPT1, TRAK2, TSPAN7, TTC3, TUBA4A, TXNDC12, TXNL1, TXNRD1, UAP1L1, UCHL3, UGDH, WDR12, WSB2, ZBED4, ZFP91, ZMAT3, ZSWIM6

Column: ao0c01865_si_002.xlsx-Table_S1-Unnamed_2
Caption: ao0c01865_si_002.xlsx
Genes (153): ABCD3, ACO1, AGO1, AKR1B10, ALDH1L2, ANLN, ANP32E, APPL1, ASNS, AURKA, AURKB, BDNF, BICD2, BIRC5, BUB1, BUB1B, CA12, CA9, CABLES1, CALD1, CARS1, CASP14, CBX5, CCDC88C, CCNA2, CCNB1, CCNB2, CCND2, CD36, CDC20, CDCA2, CDCA3, CDHR1, CDK1, CDKN3, CENPE, CENPF, CEP55, CHAC1, CHAF1B, CKAP2L, CLIP1, CNTN1, COL5A3, COXFA4L2, CPVL, CYFIP2, CYP26B1, DDIT4, DEPDC1, DEPDC1B, DLGAP5, DNASE1L3, DSC2, ECM2, ENAH, ENO1, ENTPD3, EPPK1, FCF1, FGFR3, FH, FIBIN, FXR1, GAS2L3, GATM, GBP6, GPR15LG, GTSE1, HMGN5, HMMR, HSP90AB1, IGFBP2, IGFBP3, IGFBP5, IL33, KIF14, KIF20A, KIF2C, KIF4A, KYNU, LMO4, LRBA, MAF, MAFB, MKI67, MTHFD2, MTPAP, NDC80, NDRG1, NEFL, NEFM, NEK2, NEURL1B, NIBAN1, NMU, NREP, NUSAP1, P2RY1, PALMD, PBX1, PDE4B, PDK1, PPM1L, PPP1R3C, PRC1, PRDM2, PRR11, PSAT1, RASSF10, RBM3, RCAN1, RESF1, RNASEH1, RRM1, RRM2, RUMY1, RWDD2B, SACK1D, SERPINB6, SFRP1, SGO2, SIGLEC1, SLC16A7, SLC1A4, SLC2A1, SLC35F6, SLC39A6, SLC7A11, SLC7A5, SRD5A3, SSU72, STC2, STIP1, STON2, SYK, THBD, TNC, TNKS2, TOP2A, TPR, TPX2, TSC22D3, TTK, UBE2C, VAV3, VLDLR, VSIG2, WDR1, WNT4, WWOX, YWHAZ, ZBED3

Column: ao0c01865_si_002.xlsx-Table_S1-Unnamed_3
Caption: ao0c01865_si_002.xlsx
Genes (158): ACO1, ACOX1, ACOX2, ADGRE3, ADTRP, AFDN, AGBL5, AGO1, AGPS, AMIGO2, AMOTL1, ANLN, ANO5, AOC3, AQP3, AQP8, ARHGEF28, ASPM, ATPSCKMT, BUB1B, CAMK2B, CAPN11, CBX5, CCNE2, CD59, CDA, CDCA7, CDK1, CDKN2B, CENPU, CEP55, CEP78, CERK, CLEC5A, CLN8, COLEC12, COTL1, CPED1, CRIM1, CSRP2, CTNNAL1, CXCR1, CYB5B, DCTN5, DHFR, DLGAP5, DNAJC10, DNM3, DPYSL3, DTL, DYNLL2, EIF4EBP2, ELF5, EML6, EPHB1, FARP1, FLT1, GAN, GINS2, GJB2, GLS, GNAI1, GNG12, GPD1, GPR27, H2AZ2, HELLS, HMMR, IGF2R, JAML, KIF11, KRT79, LEPROT, LIN7A, LLPH, LRGUK, LTB4R, MARCO, MCEMP1, ME3, MMP8, MOGAT1, MTMR1, MYH10, MYO1B, NAA50, NCAPG, NFYA, NRCAM, NUDT3, PARVB, PCBD2, PCLAF, PCSK6, PDK3, PLD1, PNPLA3, PNPLA4, PRC1, PRKCA, PRKCB, PTPRU, RBFOX2, REEP1, REPS2, RFLNB, RPL35A, RRM2, S100A8, SDHC, SEMA3G, SGMS2, SH3KBP1, SLC11A1, SLC16A10, SLC25A3, SLC30A4, SLC38A1, SLC6A16, SLC7A6, SLC9A7, SMARCD3, SMARCE1, SORL1, SSR1, STK39, STMN1, SUGT1, SVIL, SYNJ2BP-COX16, SYTL1, SYTL2, TBC1D16, TDRD9, TFDP1, THOC5, TK1, TMEM170B, TMEM45B, TMEM97, TNFRSF10D, TNFSF15, TOP2A, TPD52L1, TRIP13, TYMS, UGGT1, UGT3A1, UHRF1, USP13, VPS13A, VPS13D, VSIG4, WEE1, XK, XPNPEP3, ZC3HAV1L, ZNF367

Column: ao0c01865_si_002.xlsx-Table_S1-Unnamed_4
Caption: ao0c01865_si_002.xlsx
Genes (102): ACTN3, ADAM2, ADAMTS10, ADD2, AK5, AMPH, ARHGAP25, ARMC2, ASIC1, ATP1A3, ATP2B2, ATP6V0D2, BHMT2, C4orf33, CA3, CAPZB, CATSPERD, CCN3, CCNB1IP1, CD101, CD48, CD52, CDH13, CIDEC, CLDN2, CLSPN, CTNNAL1, CXCL5, CXorf65, DDX3Y, DENND5B, DNA2, EPHA5, EVX2, FIGN, FOXA2, FOXG1, FRAS1, FYB1, GLS, GPRIN1, GTF2I, H1-10, HDGFL1, HOXA5, HRH1, INKA2, JAZF1, KCNK2, KCNMB4, KIAA0408, KNL1, KRT13, KRT20, LRRC25, LRRN3, LSMEM1, MC3R, MICU3, MMP24, MXD3, NANOS1, NEURL1B, NID2, ODAD1, OR4C6, OSBPL6, PARD3, PIK3CD, PRKN, RASEF, RPS15A, SAPCD1, SCG2, SCN2B, SDK1, SERPINA1, SERPINI2, SLC6A15, SLC9A9, SLCO2B1, SMCR8, SPATA9, SPCS3, SPRR2D, SSR1, STK16, SVOPL, TBX18, TDRKH, TEX13B, TNNT3, TOM1L2, TP63, TPX2, TROAP, TSLP, TTPA, TUB, TYROBP, ZFP28, ZNF536

Column: ao0c01865_si_002.xlsx-Table_S1-Unnamed_5
Caption: ao0c01865_si_002.xlsx
Genes (151): ACAN, ACTA1, ACTA2, ADAMTS1, ADAMTS2, ANO1, AOC3, ARHGEF17, ARID4A, BACE2, BICC1, C1S, CA3, CALD1, CAVIN3, CCN1, CCN2, CCN3, CCN5, CDH13, CFD, CFH, CFHR2, CIDEA, CLEC4M, CLIP3, CNN1, COL2A1, COL3A1, COL4A1, COL4A2, COL4A6, COL6A1, COL6A2, COL8A1, CRLF1, CXCL1, CYGB, CYTL1, DCN, DDR2, DHH, DKK3, DPYSL3, EFEMP1, EFNA5, EGFR, ELN, FBLN1, FBLN2, FBLN5, FERMT2, FGF1, FIBIN, FMO2, FMO3, FN1, FRZB, FZD2, GABRA3, GALNT16, GDF10, GPX8, HMGCS2, HPGD, HRCT1, HSPB1, HSPB2, HSPB8, HSPG2, IGFBP2, IGFBP5, ISLR, ITGA11, ITGA8, ITGA9, ITGBL1, ITIH4, KANK1, LAMA4, LAMB2, LOXL1, LTBP2, LTBP4, LUM, METAP1, MFAP5, MGP, MMP3, MRGPRF, MXRA7, MYH11, MYL9, MYLK4, NEXN, NFIB, NPDC1, NPY1R, NRBP2, NTRK3, OGN, OSMR, P3H4, PAMR1, PCK1, PCOLCE, PDLIM3, PLAC9, PLIN4, POSTN, PPP1R14A, PRDM6, PRELP, PRG4, PRSS23, PTGIS, PTPRB, PXDN, RAMP2, RARRES2, RBMS3, RBP4, RCAN2, RGS5, SCARA3, SCD, SEMA3F, SERPINA3, SERPING1, SFRP2, SFRP4, SGCG, SMOC1, SMOC2, SOD3, SPARC, SPARCL1, SULF1, SUSD5, SYNPO, SYNPO2, TAGLN, TGFB2, THRSP, TM4SF1, TMTC1, UCP1, VGLL3, WIF1, WSCD2, YAP1

Column: ao0c01865_si_002.xlsx-Table_S1-Unnamed_6
Caption: ao0c01865_si_002.xlsx
Genes (140): ABCA8, ADAMTSL1, ADCY5, ALDH1L2, ANGPT4, ANKAR, AOC1, ARHGEF12, ARMC9, ARX, ASCL1, ATP7B, C10orf90, C16orf95, CADM2, CADPS, CALD1, CALHM4, CAMK2N2, CCDC102B, CDC20B, CELF4, CFC1, CLEC11A, CPB1, CTTN, CYP19A1, CYP4A22, DCDC2, DEPTOR, DPP6, EAF2, EIF1AY, EIF4E, ELMOD2, EPB41L4B, EPHA5, ESR1, EYA1, FAM13C, FAM221B, FAM3B, FAM9C, FANCB, FMN1, FOXP2, GNGT1, GPIHBP1, GPLD1, GRIA2, GRM8, HAPLN2, HSPG2, IL17RD, IQCF2, ITPKB, KCNK10, KITLG, KLHL1, KRT12, KRTAP3-3, LHFPL5, LRP1B, LRRC7, LRTM1, LYZL1, MAGI1, MAPT, MDGA2, MRGPRF, MSR1, MTMR7, MYOZ3, NANOS1, NCKIPSD, NECAB2, NR0B1, NXF2B, ONECUT2, OR1D5, OSR2, PABPC4L, PCCB, PCDHA1, PCDHGC4, PDE1C, PDIA2, PDZRN4, PKD1L1, PLG, PPFIA2, PPM1E, PRR18, RAB12, RAB3IP, RAD21L1, RNF212, SEMA3A, SEMA3D, SERPINB13, SERTAD4, SFRP1, SH3GL2, SLC1A6, SLC26A7, SLC30A10, SLITRK5, SLITRK6, SOCS1, SORBS1, SOX18, SPINK7, SRGAP1, SRSF12, SSX4, STAB2, STRA6, SYN2, TANC1, TBX3, TCF3, TERB2, TEX9, THSD4, THSD7B, TIPE3, TMEFF2, TMEM238L, TMEM67, TMEM74, TNP2, TRIM40, TRPM1, TSPY1, TTLL9, UGT2A3, UTS2, ZC2HC1C, ZFY, ZNF160

Column: ao0c01865_si_002.xlsx-Table_S1-Unnamed_7
Caption: ao0c01865_si_002.xlsx
Genes (161): ABHD2, ACKR3, ACO2, ADSS1, AKR1B10, AMDHD1, AMOTL1, ANLN, ARG2, ARHGAP35, ARHGEF26, ARHGEF3, ASL, ATF5, ATP2B2, ATPSCKMT, ATRN, ATXN1, BRI3BP, BUB1B, CBX5, CCDC68, CCNA2, CCNB2, CDK1, CDKN3, CDS2, CENPF, CENPU, CERK, CHST9, CIRBP, CLMN, CLRN3, CMTM4, CRP, CRYAA, DBP, DEPP1, EIF1, EIF4EBP2, ELL2, EMP2, ENPP2, EPAS1, EPDR1, FAM168B, FAM171A1, FAT1, FGF19, FHL2, FOSL2, FOXN3, FZD4, GLS, GLS2, GLT8D1, GPAT3, GPC3, GPX3, GREM2, GRK3, H4C15, HAL, HAMP, HAPSTR1, HKDC1, HMGB2, IFNGR1, IMPA2, INHBB, IRF6, IRS2, ISCA1, KIF20A, KIF4A, KLF9, LDLR, LEPROT, LPGAT1, LRIG1, MAD2L1, MALL, MAVS, MCM5, MFSD2A, MGLL, MLLT11, MT1M, MT1X, MUC13, MYOM1, NEDD4L, NFIC, NFKBIZ, NR1D1, NUDT3, NUSAP1, ODC1, P4HA1, PAG1, PANK3, PBK, PLA2G12A, PLA2G2A, PPARGC1A, PRC1, PRR11, PRR18, PSD3, PSMD11, PTPN3, RALGAPA2, RAPGEF4, RBM33, RBMS1, RCL1, RETREG1, RNF125, RPP14, RPS10-NUDT3, RRM2, SBDS, SCNN1A, SEC14L2, SIK2, SIN3A, SLC16A14, SLC16A7, SLC1A2, SLC23A2, SLC25A47, SLC25A6, SLC35G1, SLC51B, SLC7A2, SLCO2B1, SNORC, SOCS3, SPAG5, SPINK1, SSR1, ST3GAL1, SVIL, TCEA2, TEF, TIPARP, TM4SF1, TMEM154, TMEM45B, TNFRSF10D, TOP2A, TPX2, TYMS, UBL3, UBXN7, ULK1, USP30, YY1, ZRANB1, ZWINT

Column: ao0c01865_si_002.xlsx-Table_S1-Unnamed_8
Caption: ao0c01865_si_002.xlsx
Genes (161): AASS, ACADSB, ACO1, AGO1, AGO3, AMFR, ANKRD10, ANKRD28, ANO6, APOOL, ATP8B1, BCAT1, BCKDHB, BRI3BP, BRWD1, C11orf58, C5orf22, CHAF1B, CLN8, CLOCK, CMTM4, CNKSR3, COL3A1, CREB3L2, CYP2C8, CYP2E1, CYP7A1, CYP7B1, DAAM1, DAZ4, DBT, DCAF17, DDX3X, DDX6, DICER1, DNAJB14, DNAJC3, DPY19L4, EEIG2, EIF3F, EIF4B, ELAVL1, ELAVL4, ETNK1, EXOC5, FABP4, FAM120A, FARP1, FBXO3, FBXO4, FCRLB, FGA, GABPA, GAN, GBA3, GFPT1, GLDC, GPATCH11, GPATCH2, GPR180, GSPT1, GYS2, HAPSTR1, HAUS2, HERPUD2, HMBOX1, HOMER2, HOOK1, INSR, IQUB, ITCH, IYD, KCNAB1, KLHL24, KMT2A, LEPROT, LMBRD2, LONRF2, LPP, LRFN5, LY75-CD302, LZTFL1, MAN1A1, MANEA, MAP4K3, METAP2, MIB1, MMAB, MRPL19, MTPN, MTURN, MYLK3, NECTIN3, NFIA, NFIB, NNT, NREP, NUCKS1, NUDT21, OGT, PANK2, PARVA, PCDH9, PCK1, PF4V1, PGM5, PLS1, PPIP5K2, PRG2, PRG4, PRKAR1A, PRKCI, PRPS2, PRRG4, PWWP3A, RAB11A, RAB8B, RABL2A, RHOBTB3, RNASE4, RORA, RP2, SAR1B, SBNO1, SCD5, SEC24D, SEC62, SESN3, SGPL1, SH3BP2, SH3GL3, SLC35D1, SLC35F5, SLC38A4, SLC4A4, SLC9A7, SLC9D1, SPP1, SPPL2A, SPTLC3, SSR1, STRBP, TAOK1, TAT, TBL1XR1, THBS1, TIMM8A, TMEM106B, TMEM168, TNFRSF10D, TRUB1, TSLIG2, TSPYL1, TTC33, UBE4B, VPS13A, ZBTB34, ZDHHC20, ZMAT3, ZNF670, ZNF850

Column: ao0c01865_si_002.xlsx-Table_S1-Unnamed_9
Caption: ao0c01865_si_002.xlsx
Genes (173): ABCB6, ACACA, ADAM8, ADGRB3, AKR1C1, AKTIP, ANGPTL7, ANKH, ARL4C, ARTN, ASAH1, ATP2B1, ATP9A, BCL2L11, BCL7A, BHLHE41, BORCS6, CALCB, CAMK2A, CDC14B, CDYL, CEP76, CEP97, CERS4, CFAP410, CFD, CHAF1A, CHEK2, CHKA, CLDN8, CPLANE1, CRIP1, CRYGB, CTDSPL, CTIF, CYP3A5, DAAM1, DDX11, DDX28, DNAJC3, DRC8, DTX4, EFS, EGR1, ELOVL4, EPHA4, EPHA5, EPHB3, EPN3, ERG28, ESRRA, FAM168A, FBXL15, FLRT3, FZD2, GADD45G, GEMIN4, GPR173, GPR20, GRTP1, H4C11, H4C15, HEXIM1, HOMER3, HS2ST1, IL27RA, IL36R, INPP5B, IRGQ, KCTD7, KIAA0319L, KIFC1, KITLG, KLHL41, LGALSL, LIMK1, LIMK2, LRFN4, LRRC23, LRRC37A2, MAGEH1, MAPKBP1, MCM5, MPHOSPH9, MRPS18C, MSMB, MTCL2, MVK, MYOT, NACC2, NFIB, NOL3, NOVA1, NPRL2, NUDT4B, NXPE3, ODF2, OSGIN1, P2RY2, PAGR1, PAK1IP1, PAPPA2, PAX8, PDGFB, PHF20, PIK3C2B, PLSCR3, PLXNB1, PNMA1, POGLUT1, POLD1, PPFIBP2, PPIL2, PPP2R2D, PSCA, PTCH1, PUS1, RAB26, RAB40B, RADX, RALBP1, RAPGEF3, RAPGEFL1, RASA4B, RECK, RGCC, RHBDD3, RIPK4, RITA1, RRP12, SAC3D1, SFI1, SIRT4, SLC16A6, SLC29A3, SLC2A8, SLC35D1, SLC35E2B, SLC38A12, SMARCA4, SNAPC4, SOX4, SP2, SPTAN1, SQSTM1, SURF2, SWAP70, TACC3, TAF1B, TAS2R10, TBC1D22A, TBL1X, TCF12, TEK, TJP3, TM4SF1, TMCO6, TNFRSF25, TOE1, TOP6BL, TRABD, TRIP11, TRPM4, TTC12, UBE3A, UNC119, VAC14, WNT7B, YIPF6, ZEB1, ZNF329, ZNF551, ZNF787

Column: ao0c01865_si_002.xlsx-Table_S1-Unnamed_10
Caption: ao0c01865_si_002.xlsx
Genes (165): ACADSB, ACO1, ADGRA3, AGPAT5, ANKRD13C, ARB2A, ARHGEF26, ARRDC4, ATL3, ATP2B1, ATPSCKMT, B4GALT6, BHLHE41, BLOC1S6, BRI3BP, BTBD7, C2orf15, CASTOR2, CEP20, CEP97, CERK, CLCN3, CLN8, CMTM4, CTR9, CXADR, CYRIA, DESI2, DHRS2, EEIG1, EFNB2, EFR3B, EGR1, EIF4EBP2, ELMOD2, EYS, FAABTP, FAM171A1, FAM171B, FAM174A, FAM217B, FGFR2, FITM2, FKBP14, FNBP1, FRK, FZD9, GAN, GCLC, GDPD1, GET1, GLCE, GOLT1A, GPAM, GPATCH11, GUCY1B1, GXYLT2, H4C2, HEY2, HIP1, HNRNPA0, HOXC5, HSPA4L, IGF1R, INIP, INPP5A, KIDINS220, KIF3A, KLHL14, KLHL15, KLHL24, LONRF1, LONRF2, LRIG1, LYRM7, MAPKAP1, MARCHF3, MEGF9, MMP16, MTMR12, NAP1L3, NFIA, NT5DC2, NUP50, ODC1, OR12D2, OR14J1, OR2J3, OR7G1, OTUD3, PAG1, PCLAF, PDZD8, PGBD4, PIAS2, PIK3C2B, PLEKHM3, PMEPA1, POFUT3, POLR1E, POLR3G, PREPL, PRKCA, PSD3, RAB30, RALGAPA1, RBM14, RCN2, RDH10, RFLNB, RLN2, RNF103, RNF125, RORA, RPL27A, SBNO1, SCAI, SETD7, SLC23A2, SLC25A16, SLC25A51, SLC35G1, SLC45A4, SLC4A8, SNRNP48, SOS2, SRXN1, STON2, STYX, SYNJ1, TBC1D14, TGFB2, TGFBR1, TGFBR3, TIMM21, TIMM8A, TMEM117, TMEM168, TRAK2, TTC3, UBE4B, UBL3, UBN2, UBR3, USP12, USP22, USP46, WDCP, WDR12, WDR37, WNT5A, ZCCHC14, ZMAT3, ZMYND11, ZNF174, ZNF30, ZNF527, ZNF578, ZNF614, ZNF649, ZNF724, ZNF730, ZNF850, ZSCAN31, ZYG11B

Column: ao0c01865_si_002.xlsx-Table_S1-Unnamed_11
Caption: ao0c01865_si_002.xlsx
Genes (111): ABCA4, ACTR1A, ADGRV1, AFP, AIM2, ANGPTL4, ANKRD36, ARHGAP26, ARHGEF15, ASIC3, ATP1A1, ATP1B4, ATP6V1G1, BRWD3, BTBD3, CAB39L, CCDC175, CCNY, CD300A, CD40LG, CDK16, CDX2, CEACAM4, CES1, CLEC4C, CNGB3, CRB1, CSF2RB, CTNNA3, DCX, DDO, DNAAF5, DRD4, DSCAML1, DTD1, EQTN, F13B, FAM217A, GDI1, GLP1R, GPM6A, GPRASP2, GRHL2, HAPLN1, HAVCR1, HES2, HPS1, IL18R1, IL1RAPL2, IQCF3, ITIH3, JHY, KBTBD7, KCNS1, KCNV2, KIF13B, KLHL21, KRTAP13-1, KRTAP21-1, LEFTY2, LONRF2, LRP2, LRRC72, MAGEA8, MB21D2, MINDY1, MMP20, MS4A4A, MT4, NEUROD4, NOL3, OTOG, PF4, PON2, POPDC1, PRIMA1, PSTPIP2, PTAFR, RD3, RDH16, RIN2, SAA4, SALL4, SAMD7, SATL1, SCRT2, SEC14L4, SLC10A7, SLC25A30, SLC44A3, SLC5A7, SLC6A11, SLCO1B3, SLCO2B1, SMARCB1, SPATA3, SPESP1, STOML3, SUN5, TAOK1, TDO2, TIMD4, TMED6, TMEM154, TRPM1, TSPAN7, TTC23L, UNC119B, YPEL2, ZBBX, ZC3H11D

Column: ao0c01865_si_002.xlsx-Table_S1-Unnamed_12
Caption: ao0c01865_si_002.xlsx
Genes (139): AADACL3, ACO1, AKTIP, ANGPTL3, ANKRD50, ANKRD7, APC, ARB2A, ARHGDIB, ARID4A, ARL2BP, ASB9, BEX1, BRWD1, C10orf67, C18orf21, C21orf91, CASZ1, CCIN, CENPE, CERK, CHML, CHST9, CIRBP, CLIC2, CLN8, CLYBL, CRACR2A, CYP1A1, DBF4, DBH, DCDC2, DENND2C, DKK3, DMRTC1B, EFL1, EOGT, ERCC6L, FAM171A1, FAM217B, FAT1, FZD7, GABRA4, GABRB1, GPR39, GRAMD1C, GSAP, H1-5, H2AC12, H2BC13, H2BC4, H4C11, H4C3, IGSF9B, IL18, JRKL, KCNJ3, KIAA0825, KIF20B, KLHDC10, LRRFIP1, MANEA, METRNL, MSANTD1, MUC12, NBEAL1, NPBWR2, NR0B2, NRG4, NT5DC2, NYNRIN, ODC1, OPN1LW, OR10G7, OR13C4, OR14I1, OR2B2, OR2M7, PARD6G, PCID2, PDCD10, PGAP1, PGBD4, PIGF, PLPPR1, PRSS1, PSD3, RARB, RBMY1J, RBP7, REG1B, RMDN2, RNF141, RPEL1, RRH, RTL4, SCOC, SIRPB1, SLC15A5, SLC30A1, SLIT2, SMPD3, SOS1, SOS2, SPANXN5, SPRR2G, STAU2, STEEP1, SUPT20HL1, TAFA2, TBC1D31, TEFM, TIMP3, TMLHE, TMPRSS4, TMT1A, TNFRSF10D, TPTE2, TYW2, UQCRFS1, URGCP-MRPS24, ZBED11, ZBED8L, ZCCHC14, ZGRF1, ZNF284, ZNF285, ZNF519, ZNF563, ZNF571, ZNF583, ZNF615, ZNF649, ZNF681, ZNF726, ZNF737, ZNF81, ZNF844, ZSCAN16

Column: ao0c01865_si_002.xlsx-Table_S1-Unnamed_13
Caption: ao0c01865_si_002.xlsx
Genes (150): ABCC11, ADAM21, ADH1C, AGAP1, AGBL3, AGO4, AHNAK, ANGPT4, ANKRD10, ANKRD30A, ARSD, ASTN2, ATP8B3, AVPR1A, BIVM, BTBD19, BTRC, C20orf202, CAPN8, CATSPERT, CCDC144A, CCDC158, CD14, CDH26, CFD, CHRNB3, CLEC10A, CNTN3, CPB2, CRACD, CRHR2, CSRNP3, DNAH3, DPEP3, EAF2, ELOVL3, EPHB2, EPS15L1, ERGIC2, ESR2, FAM135A, FAM149A, FGD4, FGF14, FOSB, FOXB1, FRMD4B, FSIP1, GART, GNG11, GPBAR1, GPLD1, GRK7, H2AC17, H2AC25, HAS2, ICAM4, IFNA5, IRAK2, ITGB1, KCNJ13, KCNK2, KIAA0513, KLHL11, KRT72, KRTAP9-3, LDHAL6B, LIN7A, LOXHD1, LRRTM4, LYLDT1, MBNL1, MED26, MIER3, MS4A1, NEGR1, NRK, NRXN1, OR2H1, OSBPL10, PAQR5, PBX1, PCDH17, PCDHB6, PCDHGA8, PCOLCE, PDE10A, PEX5L, PIEZO2, PLD1, PLD4, PLEKHG3, PM20D1, POU2AF1, PPM1L, PRDM4, PRKAR2A, PRSS23, PSEN1, PTN, RARS2, RBP4, RCN3, REEP6, RGS14, RGS7BP, RHBDL2, RHOJ, RNF17, RTF2, SAMD5, SAP30, SCAMP4, SCAPER, SCN2B, SEMA6D, SERP2, SGPP2, SHOC1, SLC4A5, SLC7A7, SLC8A3, SLC9C2, SLCO1C1, SMCO3, ST18, STK38, SULT1C4, SYN2, SYTL5, TAF9B, TARS3, TET1, TFEC, TGFBRAP1, THSD7A, TIGD4, TLCD4, TM6SF2, TRDN, UGGT2, UTF1, WNT16, WNT7B, ZBTB18, ZNF560, ZNF668, ZNF704, ZNF787, ZZEF1

Column: ao0c01865_si_002.xlsx-Table_S1-Unnamed_14
Caption: ao0c01865_si_002.xlsx
Genes (21): APC2, BRICD5, CRIP1, DBNDD2, DHDH, HAS2, HES5, KIF26A, LHX6, LIME1, MN1, NETO1, NOG, PPP1R3G, SHC4, TFAP4, THAP11, TRIM46, WBP1, ZFP36L2, ZNF667

Column: ao0c01865_si_002.xlsx-Table_S1-Unnamed_15
Caption: ao0c01865_si_002.xlsx
Genes (17): ALDH1B1, CASP1, CCL7, CCRL2, CD180, COXFA4L3, CTSC, DPY19L1, HK3, IL18, MMP13, PRPF38A, RABGGTB, SLAMF8, SRM, TFRC, XRCC6

Column: ao0c01865_si_002.xlsx-Table_S1-Unnamed_16
Caption: ao0c01865_si_002.xlsx
Genes (190): ABHD3, ADAMTS5, ADCK2, AKR1C2, AKT2, AKT3, APOA1, ARHGAP28, ARHGEF10, ARL17A, ASB17, ATP13A5, ATP5IF1, BACE1, BCL2L10, BNC2, BZW1, C14orf39, C1QTNF7, C7, CAPN2, CCDC171, CCDC198, CCNI, CEP41, CERS5, CHID1, CMTM4, CNTNAP5, COL1A1, COL1A2, COL24A1, COL4A2, COL4A5, CRELD2, CWH43, CYB561, DAZL, DBN1, DDB1, DESI1, DEXI, DIP2C, DKK2, DNASE2B, DPH5, DPP9, DPY19L2, EDNRA, EEF1G, EFCAB6, ELAVL2, EREG, ERGIC1, ESD, ESYT1, ETS1, EZH1, FAM89B, FANCC, FBXO2, FCGR1A, FCGRT, FCSK, FKBP4, FTL, GANAB, GFM1, GIPR, GMPPB, GNG11, GOLGA3, GPM6A, H1-8, HDAC8, HGSNAT, HSD17B4, IGSF1, INSM2, IQCF1, IQGAP2, ITGA2, KCNH5, KDELR1, KLHDC7A, KLHL32, KRAS, KRTAP4-8, LGALS13, LMX1A, LONRF2, LOXL1, LRP1, LY6G5C, MAN2C1, MAP9, MARK1, MIMS2, MKS1, MORC1, MPPED2, MRAS, MRPL12, MRPS15, MS4A1, MTO1, MYO1E, MYO7A, NR1I2, NT5DC1, OGFOD2, OGN, OLFM3, OR1J4, OR3A2, OSBP, PBX3, PCCA, PDIA3, PIEZO2, PIK3R2, PIP4K2B, PLA2G4D, PLXNB3, PLXNC1, PMPCB, PPFIA2, PPP3CA, PPP3R2, PRDM5, PRDX4, PRORP, PTCD1, PTEN, PTOV1, PTPN13, PTPN9, PTPRB, PTPRN, PXMP4, RAB1A, RAP2A, REXO4, ROGDI, RPS15A, SCFD1, SCRN2, SEC61A2, SERTM1, SGSM3, SHC4, SHLD2, SIM1, SND1, SOX30, SRP54, SRPRB, SSR3, TAPT1, TDRD1, THOC7, TIMM17A, TIMM21, TMA7, TMEM25, TRIM61, TRPM6, TSPAN3, TSPAN33, UGT2B28, UNC13B, UPF3B, UPK1B, UQCC5, USP21, VARS2, VCP, VPS53, WSCD1, ZC3H3, ZC3HC1, ZFP28, ZIK1, ZNF333, ZNF444, ZNF546, ZNF547, ZNF560, ZNF710, ZNF785

Column: ao0c01865_si_002.xlsx-Table_S1-Unnamed_17
Caption: ao0c01865_si_002.xlsx
Genes (127): ABLIM2, ACSL3, ADAM28, AIF1L, AKAP12, ANGPTL4, ANKRD1, ARID3B, ARRDC3, ATP2B4, CA9, CCN2, CDH10, CES1, CLK4, COXFA4L2, CREB5, CREBRF, CRLF1, CYP2E1, DEPP1, DET1, DOK6, DUSP5, EFNA3, EFNA5, ENO2, EPO, ERICH1, ERRFI1, FAM13A, FST, FXYD3, GAREM1, GBE1, GPCPD1, GPR157, GRK5, GTSF1, HAS2, HBA2, HK2, HMOX1, HSPA6, ID1, IGFBP3, IMMP1L, INSIG2, IRF2BP2, KIAA1328, KLHL24, LGALS13, LGI4, LONP1, LOX, LRRFIP1, LRRN1, MAML2, MPLKIP, MROH6, MTUS1, NDRG1, NFKBIA, NFKBIL1, NR4A1, OR10A4, OR14C36, OR2L8, OR3A3, OR6N2, OR6P1, P4HA1, P4HTM, PAG1, PCDHB10, PCDHB3, PCDHB4, PCDHB9, PDGFRA, PDK1, PFKFB3, PHKA1, PLAAT3, PNCK, PPARGC1A, PPFIA4, PPM1N, PTGER2, RBMS2, RFTN2, RFX6, RND1, RNF122, RPL22, SAMD4A, SCGB3A1, SCUBE2, SEMA6A, SERPINB9, SERPINE1, SLC2A1, SLC2A3, SLC30A2, SLC46A2, SLC6A8, SNAI2, SNRPA1, SPAG1, SUPT20HL1, SYCP2L, TAS2R43, TCIM, TM4SF1, TNS1, TOGARAM2, TOX, TUBB1, TXNIP, UGT3A2, VEGFA, VIM, VSIG1, WLS, WNK1, ZHX2, ZNF395, ZNF814

Column: ao0c01865_si_002.xlsx-Table_S1-Unnamed_18
Caption: ao0c01865_si_002.xlsx
Genes (146): AADAC, AAGAB, ACAN, ADH1A, ADH1B, ADH1C, AIRIM, AKR1C1, AKR1C3, AKR1C4, ALDOB, ANAPC13, APIP, APOD, ARL6IP5, ATG4A, BLNK, C1S, C4orf46, CCL16, CCR6, CD36, CEP76, CFHR1, CFHR2, CFHR4, CHMP5, CILP, CLGN, CPM, CRYBG3, CRYGC, CSH2, CYB561D2, CYP3A5, CYP3A7-CYP3A51P, DKK1, DRAP1, DTD2, DUSP12, E2F8, EEF1AKMT1, EIF4E, ELMO1, ENAM, EPAS1, ETFRF1, EVI5, EYS, F9, FAM111B, FASTKD3, FIGNL1, FMO1, FUNDC1, GFRA3, GLMN, GMFB, GP2, GPAM, GPD1, GSTA1, GYS2, H2AC1, H2AZ1, H2BC3, H4C11, HAO1, HCFC2, HLA-DPA1, HOXD8, HP, HSD17B3, HTR3D, IFI6, IGSF1, IRF8, KIF15, KIF6, KNG1, KTI12, LECT2, LLPH, LRRC31, LTA, MEF2C, MORN4, MPC1, MRPS28, MTF1, NAALADL2, NDC1, NIPSNAP3A, NRG1, NUP35, NYNRIN, ORM1, ORM2, OTC, PAK1IP1, PALMD, PARP9, PECAM1, PIK3R3, PNO1, POLR1F, POLR3K, PPP1R3C, PPP2R3A, PRG4, PRMT6, PRRX1, PRSS1, PRSS2, REEP3, RFT1, SERPINA7, SETD1B, SHLD1, SIGLEC1, SLC25A35, SLC2A2, SLCO1B1, SNRPG, SRPX2, SUB1, SULT1B1, TAS2R10, TCF4, TDO2, TMEM205, TOB2, TRIB1, TRIM55, TSLIG1, UBQLN4, UTP11, WDCP, ZBED11, ZBTB21, ZC3H12C, ZNF556, ZNF566, ZNF724, ZNF813, ZSWIM3

Column: ao0c01865_si_002.xlsx-Table_S1-Unnamed_19
Caption: ao0c01865_si_002.xlsx
Genes (147): ABTB2, ANXA2R, APOL1, APOL2, APOL6, BATF2, BATF3, BLZF1, BST2, C1R, CARD16, CASP1, CASP7, CD274, CEACAM1, CEACAM3, CIMAP1B, CMPK2, CRYBG1, CXCL10, CXCL11, CXCL9, CYP2J2, DDX60, DDX60L, DHX58, DTX3L, EIF2AK2, EPSTI1, ERAP2, ETV6, ETV7, FBXO6, GBP1, GBP3, GBP5, GSDMB, HELZ2, HERC5, HERC6, HLA-B, HLA-C, HLA-E, HLA-G, IFI27, IFI35, IFI44, IFI44L, IFI6, IFIH1, IFIT1, IFIT2, IFIT3, IFIT5, IFITM1, IFITM2, IFITM3, IL12A, IL15, IL15RA, IL22RA1, IRF1, IRF9, ISG15, ISG20, KLHDC7B, LAMP3, LAP3, LCN9, LGALS9C, LGMN, MASTL, MLKL, MOB3C, MX1, MYD88, NAMPT, NAT8, NLRC5, NMI, NNMT, NUB1, OAS1, OAS2, OAS3, OASL, OGFR, PARP10, PARP12, PARP14, PARP9, PLAAT4, PLEKHA4, PLSCR1, PML, PNPT1, PPM1K, PRKD2, PSMB8, PSMB9, PXK, RABGAP1L, RASGRP3, RBM43, REC8, RIGI, RNF213, RSAD2, RTP4, SAMD9, SAMD9L, SAMHD1, SERPING1, SIDT1, SIGLEC16, SLC15A3, SLC1A3, SLC25A28, SOCS1, SP100, SP110, SP140, STAT1, STAT2, TAP1, TAP2, TDRD7, TENT5C, TLR3, TMEM140, TMEM62, TMEM65, TNFSF10, TRANK1, TRIM14, TRIM21, TRIM22, TRIM25, TRIM5, TRIM56, UBA7, UBE2L6, UNC93B1, USP18, XAF1, ZC3HAV1, ZNFX1

Column: ao0c01865_si_002.xlsx-Table_S1-Unnamed_20
Caption: ao0c01865_si_002.xlsx
Genes (163): ADAR, ADPRS, AKAP7, ALPP, ARL16, B2M, BLOC1S1, BST2, CASP7, CCBE1, CD24, CFB, CMTR1, CTDSP1, CXCL1, CXCL10, CYTH1, DDX51, DDX60, DDX60L, DNPEP, DTX3L, DUSP19, EIF2AK2, EPSTI1, ERAP2, ERBB3, FAM111A, FBXO6, FGFR3, FLRT3, GBP1, GPR37, GRINA, GSDMD, H1-0, H2AC13, H2AC25, H3C13, H3C4, HAMP, HELZ2, HERC5, HERC6, HES4, HLA-E, HMGCS1, ID2, ID3, IFI27, IFI35, IFI44L, IFI6, IFIH1, IFIT1, IFIT2, IFIT3, IFIT5, IFITM1, IFITM2, IFITM3, IRF1, IRF9, ISG15, ISG20, ITPKA, KCNH6, LAMP3, LAP3, LGALS3BP, MAGT1, MASTL, MFSD12, MOB3C, MOV10, MT1A, MT1E, MT1F, MT1G, MT1H, MT1M, MT1X, MT2A, MX1, MYCN, MYD88, NMI, NR1H4, NUB1, OAS1, OAS2, OAS3, OASL, OCIAD1, OGFR, PAH, PARP10, PARP12, PARP14, PARP9, PHF11, PIK3AP1, PLAAT4, PLSCR1, PMP22, PNPT1, PSMB8, PSMB9, PSME1, PSME2, RASGRP3, RBCK1, RBM43, RCAN1, REC8, RIGI, RNF213, RNF31, RSAD2, S100P, SAMD9, SGK1, SHFL, SHISA5, SLC15A3, SLC25A28, SLC25A51, SLC30A1, SMAD6, SP100, STAT1, STAT2, TAP1, TAP2, TCAF1, TDRD7, TENT5A, TM4SF4, TMEM140, TMEM17, TMEM62, TMEM86B, TNFSF10, TRANK1, TRIM21, TRIM25, TRIM5, TRIM56, TRIM6, TUBB6, TYMP, UBA7, UBD, UBE2L6, UNC93B1, USP18, XAF1, XPNPEP3, ZBTB20, ZBTB42, ZC3HAV1, ZNF549, ZNFX1

Column: ao0c01865_si_002.xlsx-Table_S1-Unnamed_21
Caption: ao0c01865_si_002.xlsx
Genes (145): ADAMTS1, ADAMTSL4, AKAP10, ALDH1A1, ALOX15B, AMIGO2, APOE, APOL1, ARL14, ATP12A, AZGP1, B2M, BATF2, BPGM, BST2, BTBD16, BTN3A2, C1R, C1S, CAMK2N1, CARD16, CBFA2T2, CCN1, CCN2, CDSN, CFB, CHI3L1, CLIP2, CLMP, CLTRN, CMPK2, CRCT1, CRISPLD2, CST6, CXCL11, DDX60L, DHRS9, DKK1, DRAM1, ECM1, ELMOD1, ENC1, EPS8, ERAP2, EVA1A, FBXO32, FN1, FOLR1, FOLR3, FST, GAST, GJA5, H2BC4, HDAC9, HELZ2, HERC5, HES4, HLA-B, HLA-C, IFI35, IFI44, IFI44L, IFIT1, IFIT2, IFIT3, IFITM1, IFITM2, IFNK, IL1R2, IL36RN, IL38, INHBA, ISG15, ISG20, KRT23, KRTAP2-3, LAMP3, LAYN, LCE2B, LGALS13, LGALS3BP, LY6E, LY6G6C, MUCL1, MX2, NEDD9, NETO1, NLRC5, NT5E, OAS2, OAS3, OASL, PARP12, PCDH7, PI3, PLAAT2, PPM1K, PSG11, PSG4, PSG5, PSG6, PSG9, PSMB9, PTGS2, QPRT, RAC2, RGCC, RIGI, RNASE7, ROBO4, RRAD, RSAD2, RTP4, S100A10, SAMD9L, SAMHD1, SCG5, SERPING1, SLC6A14, SLURP1, SMIM29, SOX9, SPINK7, SPRR2B, SPRR2G, THEMIS2, TIMP1, TIMP2, TLR3, TMEM140, TPRG1, TRANK1, TRIM2, TRIM21, TSPAN1, TYMP, UBE2L6, USP18, VEGFC, WFDC12, XAF1, XDH, ZBED2, ZNF365, ZNF83

Column: ao0c01865_si_002.xlsx-Table_S1-Unnamed_22
Caption: ao0c01865_si_002.xlsx
Genes (129): AIM2, APOL1, APOL3, AXL, BCL2L11, BIRC3, BST2, BTN3A3, C11orf96, CALHM6, CCL5, CCL7, CCL8, CD38, CD72, CD80, CFB, CMKLR1, CMPK2, CR1L, CXCL10, CXCL11, CXCL9, DDX60, DEFB1, DHX58, DPP4, EPSTI1, FGL2, FPR3, FXYD6, GBP1, GBP5, GCH1, GIMAP6, GMPR, GNGT2, GPBAR1, H2BC11, H2BC21, H2BC4, H2BC5, H4C8, HCAR3, HERC5, HERC6, HLA-DPA1, HLA-DPB1, HLA-DQB1, HLA-DRA, HPSE, IDO1, IFI27, IFI35, IFI44, IFI44L, IFI6, IFIH1, IFIT1, IFIT2, IFIT3, IFIT5, IFITM1, IFITM2, IFITM3, IL12RB1, IL15, IL1RN, IL4I1, IRF7, ISG15, ISG20, ITGB7, JUP, KANK4, LAMP3, LGALS3BP, LILRB2, LYSMD2, MCOLN2, MX1, MX2, NCF1, NEURL3, NT5C3A, OAS1, OAS2, OAS3, OASL, OLFML3, PARP14, PARP9, PDE4B, PDGFRL, PLAAT3, PLAAT4, PLSCR1, PMP22, PSMB9, PXDN, RIGI, RNF213, RSAD2, RTP4, SAMD9, SAMD9L, SBDS, SECTM1, SEPTIN4, SERPINB9, SERPING1, SIGLEC1, SLC7A11, SP140, ST8SIA4, STAT1, TAP1, TAP2, TLR3, TNFAIP6, TNFSF10, TNFSF13B, TRIM22, TRIM5, USP18, UXT, VAMP5, XAF1, ZC3HAV1

Column: ao0c01865_si_002.xlsx-Table_S1-Unnamed_23
Caption: ao0c01865_si_002.xlsx
Genes (92): ADAR, ADRA2C, APOL4, ASPRV1, B2M, BCL2L15, BST2, C1QTNF1, C2, CD274, CDH5, CLCA2, CMPK2, COXFA4L3, CXCL10, CXCL9, DDO, DDX60, DHX58, DTX3L, EIF2AK2, EPSTI1, GBP2, GBP4, GBP7, HELZ2, HERC6, HLA-E, HLA-G, HSH2D, IFI35, IFI44, IFIH1, IFIT1, IFIT2, IFIT3, IFITM3, IL15, IL18BP, IRF7, IRGM, ISG15, ISG20, KRT28, KRT6B, LGALS13, LGALS3BP, LGALS9B, LRRC4, MAP2, MTMR3, MX2, NCOA7, NLRC5, OAS1, OAS2, OAS3, OASL, OGDH, OR2G6, PARP10, PARP11, PARP12, PARP14, PHF11, PMP22, PPARGC1A, PPP4R4, PRR15, PSMB8, RIGI, RSAD2, RTP4, S100G, SLC2A6, SLFN12L, STAT1, STAT2, TAP1, TAP2, TDRD5, TENT5A, TMEM140, TOR3A, TREX1, TRIM21, TRIM5, UBA7, UBE2L6, USP18, XAF1, ZNFX1

Column: ao0c01865_si_002.xlsx-Table_S1-Unnamed_24
Caption: ao0c01865_si_002.xlsx
Genes (90): ADAD1, ADGRB1, ADGRG7, ALOX15, ANKFY1, APOL4, ATP10A, CALCB, CCL2, CCL7, CCR7, CD69, CFB, CMPK2, COX6A2, CPA3, CST7, CSTA, CYP11A1, CYSLTR2, DDIT3, DDX60, DPY19L3, EBF4, FAM110C, FAM3B, FCER1A, GATA1, GBP6, GNAI3, GRM6, HDC, HSH2D, IFI16, IFI44, IFIT1, IFIT2, IFIT3, IGSF1, IL12RB1, IL4, IL5RA, IL6, IRF7, ISG15, ISG20, LAD1, LGALS13, LHX2, LIPG, MAJIN, MISP, MMP13, MNDA, MS4A1, MS4A3, MX1, MX2, MYL10, NRG4, NRIP3, OAS1, OAS3, OASL, PHF11, POU3F1, PRKCQ, PTPN18, RAB15, RIGI, RSAD2, SCT, SERPINB2, SIGLEC1, SLFN12, SLFN12L, SMC1B, SOAT2, SOCS1, STAT2, TAP1, TINAGL1, TMEM26, TPSG1, TREML2, TRIB3, TUBA8, USP18, XAF1, ZBP1

Column: ao0c01865_si_002.xlsx-Table_S1-Unnamed_25
Caption: ao0c01865_si_002.xlsx
Genes (162): ABCB8, ABHD11, AGAP6, AKIRIN2, ANKS6, AQP4, ARHGAP29, ASZ1, ATG12, ATP11A, ATP1B3, B3GALNT2, BEND6, BLTP3B, BTN3A3, C1QC, C7orf57, CADM2, CAMSAP1, CATSPERT, CBR1, CCL13, CCL8, CCSAP, CDK18, CDKN1C, CEACAM1, CHD7, CMPK2, COX5B, CPNE8, CXCL10, CXCL11, CXCR5, DCN, DCP2, DDX60, DESI2, DNAJB7, DNAJC7, DRC11, EGR1, EGR2, ENAH, EPSTI1, ERAP2, ERCC6L2, ERICH3, EWSR1, EXOSC3, FOS, FRK, FRMD4A, FRMPD4, GAB3, GALT, GART, GFRA4, GGA2, GPATCH2, GPR22, H4C11, HAPLN1, HBEGF, HECTD1, HERC5, HESX1, HPRT1, IFI27, IFI44, IFI44L, IFIT1, IFIT2, IFIT3, IGFBP7, IL23A, ISG15, IYD, JAK3, KIR2DS4, LAMP3, LDHAL6A, LHX8, LIPA, LMO3, LRP4, LY6E, MACROD2, MAGIX, MAPK8IP1, MAU2, MDM2, METAP1D, MIER3, MS4A4A, MSR1, MTFR2, MTSS2, MX1, MYLK3, NAALAD2, NEXN, NHERF2, NOL7, NOP16, OAS1, OAS2, OAS3, OTOF, PDE9A, PDXDC1, PER2, PIR, PLK4, PLSCR1, PML, POLH, POU2F3, PRKAA2, PTH, PTPN11, RAB35, RAB40AL, RBM14-RBM4, RDM1, RHOB, RIMS1, RMND5A, RNF152, RSAD2, SERPINB3, SERPING1, SIGLEC1, SLC10A7, SLC13A1, SLC22A25, SNAP23, SNX5, SP1, SPATS2L, STAT1, STOX2, STRBP, TBC1D8, TBX18, TMEM116, TRIM2, TRMO, TRMT1, UGT2B4, USP18, VIPAS39, XAF1, XPNPEP3, YIPF4, ZBP1, ZCCHC2, ZDHHC9, ZNF532, ZNF678, ZNF703, ZZEF1

Column: ao0c01865_si_002.xlsx-Table_S1-Unnamed_26
Caption: ao0c01865_si_002.xlsx
Genes (131): ACKR4, ADAMTSL3, AGBL2, ANGPTL1, ANK3, APBB2, APOBEC3F, APOBEC3G, APOL3, ARHGAP26, BCL2L14, BLZF1, BRIP1, BTC, BTN3A3, CALHM6, CARD16, CASP1, CCDC150, CDKL5, CERS6, CLEC2B, CXCL11, CXCL8, CXCL9, CYP1B1, CYP7A1, DDX60, DDX60L, EIF4E3, EPSTI1, ERICH3, ERVK3-1, ETV7, F3, FANCA, FRMD3, GBP1, GBP4, GBP5, GIMAP2, GMPR, GNB4, GPR180, GPR37, HDX, HERC5, HSPA1A, HTR2B, IFI16, IFI44L, IFIH1, IFIT2, IL15, IL7, JAG1, JAK2, KIAA1217, LAMP3, MAB21L2, MANEA, MCUB, MICB, MIPOL1, MKX, MLKL, MX2, NHLRC3, NLRC5, NR2F2, NT5C3A, NTN4, NUB1, NUP160, OAS1, OAS2, OAS3, OASL, PABIR3, PAK3, PCGF5, PHLDA2, PIK3R3, PLAAT2, PLSCR1, PMP22, PNPT1, PPM1K, PRKD2, PXK, RABGAP1L, RANBP3L, RASGRP3, RIGI, RNF213, RSAD2, SAMD9, SAMD9L, SAMHD1, SIPA1L2, SLC22A25, SLCO4C1, SLFN12, SMCHD1, SMCO3, SOX7, SP100, SP140L, STARD4, STARD5, STAT1, SYNPO2, TDRD7, TLE4, TLR3, TNFRSF11A, TNFSF10, TNFSF13B, TNFSF18, TOX3, TRIM22, TRIM31, TRIM38, TRIM5, TSLP, TTC39B, UGT2B17, USP18, WARS1, XRN1, ZNF107

Column: ao0c01865_si_002.xlsx-Table_S1-Unnamed_27
Caption: ao0c01865_si_002.xlsx
Genes (129): ACHE, AIM2, ANGPTL1, APOBEC3G, ARL14, ATRIP, BATF2, BST2, BTN3A3, CARD16, CCL13, CCL8, CD47, CD74, CD86, CEACAM1, CIMAP1B, CLEC7A, CLIP3, CMPK2, CMTR1, CRIM1, CXCL10, DDX60, DDX60L, DHX58, EIF4G3, EPSTI1, ETV7, FANCA, FCRLA, FGL2, FPR3, FXYD6, GIMAP1-GIMAP5, GIMAP4, GSDMB, HELZ2, HERC5, HERC6, HLA-DPA1, HLA-DPB1, HLA-E, HSH2D, IFI16, IFI27, IFI35, IFI44, IFI44L, IFI6, IFIH1, IFIT1, IFIT2, IFIT3, IFITM1, IFITM2, IL12RB1, IL18BP, IL22RA1, INHBA, IRF7, IRF9, ISG15, ISG20, KLHDC7B, KNL1, LAMP3, LAP3, LGALS3BP, LGALS9B, LILRA2, LY6E, MAP2, MARCHF1, MGP, MS4A6A, MX1, MX2, N4BP1, NLRC5, OAS1, OAS2, OAS3, OASL, PARP9, PATL2, PLAAT4, PLEKHA4, PLSCR1, PML, PMP22, PSMB8, PSMB9, REC8, REXO2, RGS1, RIGI, RNF213, RSAD2, RTP4, RXRG, SAMD9, SAMD9L, SAMHD1, SIGLEC1, SLC13A5, SLC15A3, SLC30A2, SP100, SPHK1, SRGN, STAT1, STAT2, TAP1, TAP2, TFEC, TLE3, TRIM14, TRIM22, TRIM38, TRIM69, TSC22D2, UBE2L6, UBQLNL, UBXN10, USP18, XAF1, ZC3HAV1, ZNFX1
